Paper: PMC8439461
Source: Rummagene, which extracts columns of genes from supplementary tables. Genes are given as human symbols even where the study used another organism, and not in the table's order.

Column: pmed.1003767.s002.docx-0-Nearest_Gene
Caption: **S1 Table**  Information of genetic variants associated with T2D in the UK Biobank study.EA, effect allele; NEA, noneffect allele; OR, odds ratio; SE, standard error; SNP, single nucleotide polymorphism; T2D, type 2 diabetes.(DOCX)  Click here for additional data file
Genes (86): ABO, ACSL1, ADAMTS9, ADCY5, ANK1, ANKRD55, APOE, ASB3, ATP8B2, BCAR1, BCL11A, C2CD4A, CCDC85A, CCND2, CDKAL1, CENPW, CILP2, CMIP, DGKB, DMRTA1, DNER, DUSP8, FAF1, FTO, GCC1, GCK, GCKR, GIPR, GLIS3, GLP2R, GPSM1, GRB14, GRK5, HLA-B, HMG20A, HMGA2, HNF4A, HSD17B12, IGF2BP2, INAFM2, INS-IGF2, JAZF1, KCNJ11, KCNQ1, KLF14, KLHL42, LAMA1, LPP, MACF1, MAEA, MC4R, MNX1, MPHOSPH9, MTNR1B, NRXN3, PAM, PAX4, PEPD, PLEKHA1, PPARG, PRC1, PROX1, PSMD6, RBMS1, SGCG, SINHCAF, SLC30A8, SPRY2, SRR, ST6GAL1, TBC1D4, TCF7L2, THADA, TLE1, TLE4, TMEM154, TMEM163, TP53INP1, UBE2E2, VPS26A, WFS1, ZBED3, ZFAND3, ZFAND6, ZMIZ1, ZZEF1

Column: pmed.1003767.s003.docx-0-Nearest_Gene
Caption: **S2 Table**  Information of genetic variants associated with BMI in the UK Biobank study.β, beta coefficient; BMI, body mass index; Chr, chromosome; EA, effect allele; NEA, noneffect allele; SE, standard error; SNP, single nucleotide polymorphism.(DOCX)  Click here for additional data file
Genes (87): ADCY3, AGBL4, ASB4, ATP2A1, BCDIN3D, BDNF, CADM1, CADM2, CALCR, CBLN1, CCDC171, CLIP1, CREB1, DMXL2, EHBP1, ELAVL4, EPB41L4B, ERBB4, ETS2, ETV5, FHIT, FIGN, FOXO3, FPGT-TNNI3K, FTO, FUBP1, GALNT10, GBE1, GNAT2, GNPDA2, GPRC5B, GRID1, GRP, HHIP, HIF1AN, HIP1, HNF4G, HSD17B12, IFNGR1, ILRUN, INO80E, KAT8, KCNK3, KCTD15, LINGO2, LMX1B, LRP1B, MAP2K5, MC4R, MTCH2, MTIF3, NAV1, NEGR1, NLRC3, NRXN3, NT5C2, OLFM4, PGPEP1, POC5, PRKD1, PRKN, PTBP2, QPCTL, RABEP1, RALYL, RARB, RASA2, RMC1, RPTOR, SBK1, SCARB2, SEC16B, SLC39A8, SMG6, STXBP6, TAL1, TCF7L2, TFAP2B, TLR4, TMEM18, TOMM40, TRIM66, UBE2E3, USP37, ZBTB10, ZC3H4, ZFP64
